Gene lists read by software from the paper's tables and supplementary files (Rummagene). Names were converted to human gene symbols, whatever the organism studied; row order is not kept.

Genes (424): PRKDC RUNX2 UNC13C GABRA4 OPCML STPG4 TMLHE ZNF14 ADAMTSL1 ZNF385D GRAMD1B CDH2 JAM2 IQCJ-SCHIP1 FARS2 RAB10 PDLIM1 WLS SCHIP1 FAM237B IFT81 GRIA3 CDH13 GP6 MSANTD3-TMEFF1 RGS7 STK32C AFF3 RASGRF2 MERTK RPSA2 PHIP LRRC7 SS18 ESF1 FSTL5 CACNB4 LMBR1 KAT6A BTNL8 KMT2E ATP9B ABCA13 TNRC6C SHC3 PLAC1 DPYSL5 COL19A1 EPHA6 CROCC DENND4C ENTPD7 CHD8 MIOS SLC35F4 TPK1 IMPACT DNAH12 GCSH ZNF3 SLC44A1 KAZN KCNH5 DNAJC1 AKAP3 DLGAP2 SYN2 MROH9 STARD9 MAP3K7 SLC6A3 HLA-DRB1 PHKB GPM6A PRH1 SLC34A1 MUC16 C13orf46 HACL1 NLGN1 PDGFD PDHX KIAA1210 C12orf42 FRY MOXD1 NFAT5 TRHR STX7 NME9 BRD10 COP1 PLPP1 MICU3 MICU1 KCTD10 MS4A4A CHAC1 PLCB4 SPINK13 SORD NCOR1 MCTP2 SLAIN2 ALDH9A1 ADAP1 CEACAM3 ECT2 ZFC3H1 CUX1 CRACD OPA1 ZFPM2 KANSL3 FOLR2 BICD2 WWP1 KCNAB1 NALCN ATP8B4 ATP10B CELSR1 RHOA PGBD2 NPY4R CTNND2 GPR158 MTARC2 DST KCNQ2 PPP2R2B CLSPN GIGYF2 MAPK14 NUDT3 RGS5 GXYLT1 MDGA2 SMPDL3A TMEM117 MACROD2 RAD51B MOGAT1 CPO ZNF436 ACSS3 SLCO1A2 TBL1XR1 LRP5 DGKB PLA2G5 GPI SGCD USP25 RPS10-NUDT3 INTU CDH23 HECW2 BBS4 MED4 CTIF WDR11 KLHL3 ZNF736 TGFBRAP1 ATRNL1 CFAP69 CDYL HIRA RANBP3 DOCK9 FZD5 SMYD3 VPS13B MGAM PBRM1 ARNT2 UNC119 RBM19 GMPS CCDC167 EPHB2 ZNF750 IGSF21 ZNF454 PSMA1 ERI1 MTRF1 SETDB2 PARPBP SYNE1 PRH1-TAS2R14 ANTXR1 RALYL OSBPL8 SORCS1 PFDN1 PHF8 CMTM8 HNF4G OVCH2 GPHN ASAP1 PPP1R1C AFAP1 NCOA3 TFRC ST8SIA5 TXNRD2 SPATA1 ZNF91 PLCB1 DLC1 TSPAN11 SLC39A8 TENM2 GPR176 SPAG9 SNX27 TSPAN15 GABRA3 ITGB8 IFT122 PCDH15 APAF1 POLB CDH7 FAM135A CYS1 KCND3 FRK UBXN4 EPHA3 KDM4C LPP TSHR YME1L1 LDAH PCDH11X DOCK5 SLC30A9 FOXP1 TMEM51 ARMC8 PHACTR4 ADAMTS17 DNAH9 KIF6 ZFHX3 LGR4 ANKRD36 CEP112 KIAA1217 EED ACACB SETDB2-PHF11 SUPT3H ARHGAP32 LRRC63 EXOC2 IRAK1BP1 SNX29 ZBED4 TTN SPATA17 PRRX1 GARNL3 CCNYL1 DOCK6 SCAPER VSTM4 ADRA1B DNAJC6 DOK6 ITPR2 RAB3IP LIN28B ADAMTSL3 CDK17 PTPRG IQCJ TMEM167A FGF13 ADGRV1 FMNL3 ZNF729 DOCK10 PHACTR1 FAM184B IL1RAPL1 MTMR3 CNTNAP2 CCDC148 LINGO2 CLOCK ARPP21 FSTL1 ZNF730 PPP3CC B3GALT1 XPC TIPIN ALDH1A1 MGLL CTNNA2 PTAFR PTCHD4 DPP10 ALG12 TSPAN16 ZNF718 KCNIP4 CD83 MALRD1 CNTNAP5 CTNNA3 PRKAR2B RBPJ XIAP ELF1 RFTN1 ZRANB2 SPAG16 P2RX1 TUSC3 IP6K2 RAPGEF4 TMEM150C SLC25A18 CSGALNACT1 POLK NUMB CFHR4 ZNF18 CACNA1C EIF2S1 GRIK2 SLC9A9 EYS LRP1B MYL6B COL4A6 COL4A2 APOLD1 PRKN OCA2 IL1RAPL2 ESYT2 CCDC172 NRXN3 THSD7B RYR3 HYDIN F12 ASTN1 QTMAN NCALD ALPK3 CSMD1 EXOC6B CPA6 MTRR ZNF57 HLA-DRB5 METTL16 COL21A1 NPAS3 PLEKHM3 TMEM163 BCAR1 USH2A CCNG1 ADGRF5 CCDC171 TRHDE ANK3 GRIP1 FGF14 RNGTT FHIT DLG2 TBCD NXN NBAS ARID1B SHROOM3 ZNF438 ZDHHC14 ITPRID1 USP6NL TSHZ2 RAB28 GMDS ERBB4 NOL4 ODAD2 FRAS1 UBE2F SELENOV SYT1 PUS7 C5orf46 PARD6G RGL1 TMPRSS11F RIGI RFX7 SLC44A5 TTLL5 GRID2 CMTR1 CCDC57 ANK2 HEATR5A ARHGAP15 MGAT4C CPNE4 GPC5 AUTS2 GREB1 FLRT2 SMOC2 LUZP2 PCDH10
Column: 41598_2021_4208_MOESM2_ESM.xlsx-Supplementary_Table_S4-Unnamed_1
Caption: into three Alu categories: AluY (young), AluS (intermediate), and Alu (old) (see Supplementary Table **S1**)  Supplementary Tables

Genes (2373): CHD1 TAC1 CCT6B PRDM1 DDR2 GPHN GABRA6 FSTL3 NET1 PAK5 CMTR2 CYP2C8 AKTIP MAPRE1 CDKN2B HRG JUNB HSPB1 EEF1A1 GADD45A ZFHX3 BUB1B IKZF3 PDPR SERTAD2 LSM1 TRD E2F1 SYK PTPRJ CRLF2 PDZK1IP1 EXTL3 RBM3 HDAC1 PPP2CA CNDP2 CADM1 CCAR2 ZFP82 PRMT5 CD70 FURIN CANT1 DUSP12 CSNK1A1 HOOK3 GLS2 CIP2A FGF3 EXOSC6 DSP ARID3B CSF1R IGFBP3 FOXQ1 GADD45B SP100 TAL2 CLTC COPS3 ALDH2 KIF7 BABAM1 STAT2 GPC3 CSNK2A1 ELAVL1 TSC2 WIF1 CARM1 RASA1 PIK3C2G LIFR ERF GNMT AFF1 CDC50A OPCML H3-4 DPP4 VTI1A PTCH2 ATP2B3 OLFM4 NSD3 ESRRB NFE2 TSLP FEN1 ZNF165 ATG7 HINT1 NANOG ID1 RHOC CAPG AXIN2 EPHB1 CCNQ BRCA1 TUSC3 RAF1 TP53INP1 RPL22 DENND2D DUSP5 GNA12 IGF2 LRIG1 INO80 TGFBR3 SS18L1 H2BC17 MPST REL ARID4B AKT1 LEF1 PHOX2B CENPW DAPK1 KTN1 SBSN TRIB1 PCSK7 FANCC SLC34A2 PIK3C3 STAT1 GSTT1 PPARA ANXA1 CXCL2 EGR2 HIVEP3 SERTAD3 DCAF12L2 DUSP9 LMO2 PLAGL1 UBR5 LMO3 SMARCB1 CCN2 USP8 PTPRT PTPN12 FOXO6 ATRX TCEAL7 AHNAK INTS2 PDCD4 MCC SERP2 H2BC5 IRF1 CHIC2 TLX3 SETD2 ROBO1 SDHC MMS22L NRBP1 CD74 RERE PLCE1 HLA-B SMYD4 KDM8 MFNG FAM186A NUAK1 YWHAQ IKZF1 DDIT3 NFIB IRS2 RTN4IP1 CABIN1 RNASEL PIM2 PRKD1 MGA COX6C BRIP1 H3C15 PAX2 CCNB3 FAM47C SPATA4 ENTPD5 IKBKE NOL7 SERPINB5 VSNL1 SDC4 SDHAF2 GLI1 EHD2 ROCK1 FYRD1 FBXO32 PPM1A DTX1 OMD LEPROTL1 HCAR2 NUAK2 BCL2L11 SMARCA4 THSD1 MYO5A CUL7 SLC1A2 RELA WDR90 GRM3 PHF1 SRSF2 AXL FGF12 VAV1 EPHB3 LY75-CD302 HERPUD1 DIS3 RCHY1 MYCL CDKN2A SWAP70 MAPK3 PLA2G2A OTX2 STRN H3C6 GNAI2 IRS1 PSIP1 CEP43 MCM9 TET2 CADM2 GATA4 NINJ1 FANCA MIA ASS1 PIM3 S100A11 EIF4A2 LIMD1 ARID2 ZNF780A MAP2 SDHD DPH1 RASA2 RFWD3 RBM15 S100A4 USP12 TRIB2 IGL IRF5 XRCC2 SPTBN1 ICOSLG GATA6 DAB2IP EIF3I TFRC TTL TP73 DUSP1 HES6 HSPA1A SETD4 STK40 PPFIBP1 ALK BICRA ELK3 TNFRSF1B HECA RAD51 LRRC3B EP400 ASXL1 FGFR4 ANP32A BRMS1 MCM3AP CNN1 AJUBA PIK3R1 HNF1A PTTG1 KLK6 SIRT1 DUSP16 GMPS FOXF1 NKX2-1 MYH9 PRKAA2 BCORL1 CXCR4 CCNE1 RIPK1 CTSZ GABARAP FKBP9 RBBP8 SEMA3F LMNTD1 CSMD3 SAFB2 ANK1 POU6F2 ERC1 TUSC1 TBC1D3C MFHAS1 CMC4 TFAP2A MALT1 PAX6 DNAI7 PMS2 TPM3 CAVIN3 LZTR1 PGR FADD DNM2 HLA-C TBL1XR1 LHX1 XPO1 FGF14 NCOR1 ZFP36L2 MAD2L2 MECOM ARAF PLXNC1 MST1R AIMP1 PAWR ABCG2 PTMA RBMY1A1 ATM LSAMP TRIM35 BLK PCDH10 WNK2 IL17RD PDX1 BTG4 CDC25C H2BC11 CTNNA1 CDKN1C PRDM6 CDH17 NRAS TFPI2 SFMBT2 DOT1L SQSTM1 CD79A ZNF24 TBC1D3 YPEL5 SHISA3 FHL2 DNAJB1 RAB18 LLGL1 CUL2 ADGRB1 DLK1 H3C4 MCF2 EAF2 PKNOX1 TSHR ERCC2 RASGEF1A PACRG TRIM27 LSM14A ARMC5 PCGF2 LRP5 CTNND2 H2AC16 HOXA1 FOS PRDM15 HMGA1 TACSTD2 MAML2 KLHL36 PCLAF CRTC1 FBXO25 MCPH1 CR1 CDO1 NUTM2A IRF8 ADAM28 SIRPA DPPA2 RARA HSPD1 PTTG2 KMT2B CDKN2C SAMD9L XPC CRNN STIL TFCP2 MAPKAP1 SOX17 GADD45GIP1 TSPAN13 TRB MAFB JUN DOK1 BIRC3 BAP1 CREB1 FOXM1 ATXN2 IDH1 ZNRF3 SETDB1 PRKCD CBX5 EML4 TSSC4 CST5 ZIC1 CYB5R2 TPM4 GTSE1 ELP2 SGMS1 CCND1 SERPINI2 LMO1 CCNL1 PPP2R2A KMT2D BMPR2 RPS6KA3 DCUN1D1 AJAP1 NSD2 RAD50 ZBTB7C FOSL1 RBM14 AKT3 STARD13 NEDD4L MTAP CD79B CTNNB1 CCNB1IP1 EXTL2 TLL2 USP22 INSR SOX21 STRADA PADI2 SKIL BRCA2 PRODH TSPY1 FBN2 EXT1 PPM1L RASSF10 H2BC12 H2AC6 PTPRC SFRP1 SHTN1 PHLPP2 PML ZNHIT6 SMARCD1 FANCE FRS3 FOXR1 CD274 PPP2CB FRS2 HOXA3 MIB1 ILK SMYD3 SFRP4 RSPO3 PRDM12 SLC5A8 DKK1 MOB3B HAX1 IFT88 TEC PDS5B TCHP ZCCHC8 FDPS CHD2 TLL1 YY1 TMPRSS2 MAT2A NOTCH4 PLAAT3 ZFP36L1 COPS2 FLCN DNMT3A TOM1L2 PWWP2A CASP5 CCNB2 LAT2 INPP4A TBX2 SIN3A MYO18A LAPTM4B BCL11B MEN1 H3C10 PDGFRB MAP3K7 IRS4 LRP6 CFLAR BTLA EP300 MED12 CHEK1 TBC1D1 PTK2B NAPEPLD IST1 SOCS1 HRAS TRAF3 NTRK1 CHD1L NCOA2 WRN NTHL1 ERG BCL6B MLLT6 WNT10A ACHE BIRC6 REST EGLN3 ZNF292 INTS7 NAAA ZNF429 HOMER2 DAPK3 MSH3 ATMIN THBS1 PTCH1 DNPH1 IL7R UVRAG ZRSR2 MFSD2A RPN1 LYL1 PREX2 BTG1 KAT6B DMBT1 CLDN1 CPNE7 CCDC154 CDC6 UNC5A RGPD3 NAB2 MRAS NF2 BLCAP TREX2 ST7 KNSTRN FGR GID4 MYD88 LDHB ZMYND10 BTG2 BIN1 LIN28B FANCF IGF1 SHOC2 NUP98 SDHA RGS7 CBLC LXN NOTCH2 RPL11 CRK RAD51D TINCR PLK1 SLC39A1 PRSS1 CASZ1 SFN PLA2R1 ATR PRKCA PPP2R5C DNAJB4 SIAH1 FNDC3B EZH1 PAX5 RAD23B PLCB4 ONECUT1 ACOD1 PLEKHO1 PHOX2A PCDH9 IGF2BP1 TALDO1 ADGRF1 SLC39A4 YY1AP1 EGFR CNBP RMI2 TLE2 NKX2-8 KDM3B AHRR ZMYND11 DAXX SGK1 PAX8 RND3 TAP1 YWHAE SALL4 KMT2A UBIAD1 CCDC28A RASL11A CDON PTEN HTRA3 BCL9L SYT13 TRIO BTK IRX1 FAS MOB1A CDH10 CROT BRSK1 ZNF668 H3C13 CAMTA1 NOTCH1 EED IL17A ZCRB1 ITGA3 DIDO1 RNF8 TXNIP FGD5 PROX1 CPEB3 DCN ECT2L ISG15 ITGB3 OLR1 PRPF40B MEFV CNOT3 CYGB SOS1 PLAGL2 NRF1 ADAMTS18 ABRAXAS1 CEACAM6 MLLT10 PHF6 KLHL6 RING1 DCD MSN ADAMTS8 ING2 CBX8 ZNF331 PDGFRL CADM3 NSD1 UBE2QL1 INTS5 CSF1 SIRT3 CXCR2 NUP93 SND1 ELN MAS1 TLE1 LTB PRKD2 XPO5 COL2A1 PDGFRA CD4 RPS6KA4 TGFBR2 RITA1 TNFSF12 PCDH8 YBX1 FASN RASL10B PTPN2 NF1 GOLPH3 DUSP2 AURKB MSI2 ZNF703 WNT10B DSG3 ABI2 PHACTR4 FBP1 TRIP11 PCDHGC3 PAK1 GPS2 BAZ1A PIK3CB CREB3L1 VAV3 CUL4A FZR1 FGF19 OLIG2 ACY1 GMNN LRRC4 CDH4 PTP4A1 CRIPTO SAG SEC14L2 IFNG STAG1 RGR MAL BATF2 NFKB1 MYH11 MT1M WNT2 KDR NR0B2 IL10 TRIM31 ARFRP1 RPL23 CDK8 MAP3K8 H1-5 FHL1 PRDM16 TRIM24 CCND3 AKAP12 ZFX GSK3B NECTIN4 AHR PEG3 TSG101 USP4 S100A2 ZNF479 KDM5A PDCD1LG2 MBD1 ETV1 USP9X PIK3CA RHPN2 PIWIL1 UPF1 TRAF2 EXT2 CIZ1 FLNA HOXA9 CSMD1 PYCARD XAF1 ZFP36 MXI1 FOXO4 MRE11 MAD1L1 PRKACA E2F3 WDR11 CDK2AP1 KDM5C PTPRD MGAM NOP53 EPB41L3 EIF1AX SEPTIN5 SPINK7 FN1 MLLT1 CRTC3 KDM2B NPRL2 MIEN1 CAMK1D GALR1 PDLIM4 U2AF1 EZH2 TAGLN BCL2L12 DDX41 JUND PELP1 IGFBP7 LATS2 TFEB MYOD1 CDH13 NIPBL SSX4 AFF3 AFF4 TP53BP2 IL21R RECQL4 GORAB B2M MAPK10 ARHGEF1 CDK14 PLA2G7 AXIN1 BIRC2 MSMB ZNF814 GUCY2C ERAS CDK4 ING1 TMEFF2 RANBP2 STAT5A EPHA2 PRDM9 HSPA4 FGF10 ASCL1 TAF15 PF4 RNF6 LRP1B SLX4 TNFRSF10B RNF111 TFE3 PPP2R1B WWOX ARHGEF12 ID4 IL24 DNAJA3 FAT3 CCR7 ARID1B CXCL3 PAK2 STAT3 PIGA CABLES1 TOP2A BLM LOX CNTN2 MLH1 AGFG1 ALPL RASSF2 FLI1 NDN TREH LHX4 RTEL1 TCL1B SNAI1 H3-3B ACSL6 MACROD1 NUPR1 SETD1A KIT TLX1 AHI1 MGMT DMD ARHGAP29 SOX7 SYT1 ZNF148 CFTR NTRK3 SETD7 FCGR2B NCOR2 PAX4 FOXL2 GOPC APAF1 RAD54L RBM38 CITED2 EHF CHD4 CBL SCGB3A1 PATZ1 CILK1 PRKDC IRAK1 ARG1 VIL1 GATA2 DDX3X BCL7A LASP1 ING5 RAB8A LITAF CHL1 TBX5 LTK MAGEA11 CCDC136 XIAP ZNF217 HIPK2 NPM1 TMPRSS11A TBC1D15 DCLRE1A SASH1 MAP3K6 H3C12 SRC SALL2 HMGN5 NINL JAK3 SESN1 PYHIN1 NNAT PRKCE SOX9 HOXD13 HACD4 RNF144A TRAF7 EMSY SFPQ TRIM8 GNAQ SUZ12 ZFAND4 TAT IKBKB RASAL2 THBD KCNRG PAX7 LMO4 PDGFB PCM1 TRIT1 MT2A SUFU PGBD5 SPRTN VEGFA RRAS PDE4DIP SPAG9 CHN1 EPHB4 HDAC4 LMX1B SSBP2 ATP1A1 NXF1 TRIP6 WWTR1 EDA2R AURKA G0S2 DHX9 ACTB ARF1 TSPAN32 TRIM28 PRKAR1A ADAMTS9 PPP1CA FABP3 PARP4 NDRG1 ENPEP SBDS CUL5 NR4A1 PEBP1 NTRK2 RBP1 RAD51B AGO2 OSGIN1 ECT2 RIT1 HIP1 DICER1 FOXC1 PEA15 SERPINB3 HNRNPA1 EAF1 MN1 ETV5 TENT5C CYLD MAPK9 ROS1 PAFAH1B2 CAMK2N1 ESCO2 DEFB1 PIK3R3 CASP8 PPM1D CCDC6 MKI67 TPTE2 KLF8 NBPF12 TIPE2 GFI1 LARP4B TAF1 MBD4 TYMS HGF CKS1B MACC1 FGFR2 MMP12 TBL2 PLCG1 MUTYH PLCD1 CDH1 L3MBTL4 CLIP1 DAZAP1 DDB2 DSC3 CACNA1D TRIM49C DDX10 TRAF6 TCF3 SEC62 HPGD CYB5A ITK H3C1 RGL3 MDM4 MUC16 ALOX15 H2AX MYC CTNND1 RACK1 MYBBP1A SF3B1 MYCN THY1 ATF1 NR4A3 APLNR IER3 WDR48 CDC5L XRCC5 PARP1 SKP2 LPAR4 DUSP6 SRSF1 ALOX12B MARVELD1 PIK3C2B EPS8 ESR1 MTUS1 CDCP1 UBE2C PARP3 CAT ISX DFFA EEF1D ACSL3 MOB1B MPL SRSF6 SNX29 GNAT1 MAP2K7 PIK3CD KCNJ5 SET GADD45G APH1A MAP2K2 H4C9 ETV6 RNF43 SPEN CTTN STAT4 TNFRSF18 CEACAM1 IFNGR1 TTC4 PAIP2 SMARCA1 ARID3C BBC3 CCNC FBXO31 MOS EEF1A2 CREM TLE4 RIOX2 BAX PER2 EZHIP TRAF5 GAS7 CTCFL PDGFA RALGDS SMG1 EIF3E MAP3K13 KIAA1549 SCYL1 TRG EVI2A SOCS3 KLF6 TIPARP NRCAM KDSR ING3 FBXO11 PRDM4 TSC22D1 N4BP2 TMEFF1 SIX1 PTPRB KDM5B FIP1L1 DLG1 NONO MSH2 PANO1 KLF5 RAD51C PIM1 GRIN2A RINT1 WT1 ERBB3 CTNNA2 AIM2 LTF EFNA5 AIF1 FAM131B GSK3A PPP4R2 LCN2 HOXB13 POT1 CUL3 SOX15 AFAP1L2 FAT2 PHC3 MST1 NBEA SPARCL1 MINDY3 SLC3A2 CAD ELK4 MRTFB NUP214 NCOA5 INHA THRB SESN2 POU5F1 GPRC5A ZDHHC2 CD44 CDK2 CXCL14 CLDN23 POU2F3 MYO18B SMARCC1 ECHS1 FOXD4L1 PICALM ARHGEF5 VTCN1 NUMA1 FOXP3 HIC1 EPHA3 MADD LPP TSPAN1 KL CDX2 NKTR FSTL1 BANP CSF3R PHLDA3 PABPC1 FOXD3 FBXL13 KMT2C INTS8 DROSHA CRYAB ZNF721 SETD6 JAK2 PTPN1 RUMY1 GTF2I EPHA7 SIK1 MEF2C SH3GL1 POU2F2 CIITA TP53 CYB561D2 EDNRB DEUP1 GAB1 BCL2 H3-3A KAT5 PCLO WDR45 PIK3CG THRA ZXDB ANXA7 TSC1 HLTF CST6 ARHGEF28 S1PR2 PARM1 TERT POLQ CRBN CACNA2D3 H3C2 BMP7 MEF2B SETD5 KDM3A FAT4 BNIP3L DKK2 FUS UIMC1 MARCKS IQGAP2 BCL11A MAP2K4 RUNX3 SPOP TYK2 DCTN1 SETD3 DDX6 AIP UBE4B KRT19 GSDME GLIPR1 PDSS2 BRD7 PTPN13 NDRG2 CALR TRIM3 TPD52 H1-4 GOLGA5 WFDC1 HIRA ARID3A HEPACAM FOXA2 RPS3A BCOR MME FH RXRA RIGI U2AF2 UCHL1 PBK PAEP HERC2 FLT1 SEPTIN9 SEC31A SKI DNMT1 CEBPA NPAS2 PDCD1 CTBP2 YWHAG RPS6KA6 SH2D1A PRR14 DIRAS1 GANAB BECN1 NEURL1 RAD17 RASL10A OSCP1 DCUN1D3 WDCP RFC3 COL1A1 PRKN H3C8 STRA6 PHB1 ETS1 LIMA1 CDC25A PNRC1 ZNF185 ERBB4 PDK1 CD36 PA2G4 TFG PTPA HSPB7 DUSP26 ZBTB7A INTS6 MAP3K4 IL3 INPP5D CADM4 BTG3 TCIRG1 IRAG1 TGIF1 CREB3L2 HDAC3 ELL TCF7L2 POLE SSX1 SIRT6 TRIM32 APOBEC3B NKX3-1 PHLPP1 MRTFA RECQL EPHB6 RBM5 ZMYM3 ERGIC1 PMAIP1 HOXA11 RSF1 S100A8 TRIM33 PTPRK RASAL1 SOX4 PRDM14 PDPK1 ARHGEF10 TWIST2 DLX5 CDC42 PAFAH1B1 PKD1 MET FOXG1 ZIC2 PPP1R13L HEY1 FGF8 INPPL1 NDRG4 KIFC1 FANCD2 SPINT2 RASSF5 QKI JDP2 SSX2B NCOA1 S100A7 AKIRIN2 SPECC1 PRDM2 ID2 RAB25 HNRNPA2B1 ATF7IP TGFBR1 CXCL1 RYBP RUNX1 AFDN LEFTY2 FAM135B GJA1 ADAM9 FZD2 ZNF680 CBFA2T3 ARID5A DDX4 ATP6V1B2 CDH11 AGO1 PARP2 ABL1 PTP4A2 SPRY4 NHERF1 YWHAZ FGF4 CCAR1 GTPBP4 ZNF750 TMPRSS6 GALNT10 KAT7 RPS6KB2 CYP17A1 SFRP2 BCL10 SETDB2 TEK WNT1 CHST10 CSNK2A2 AKT2 DCDC2 NCOA3 ELF4 TAL1 PAK3 ANP32D FRAT1 PPP1R10 BMP4 RPA1 SNCAIP CTCF NFATC2 FOXP1 IGF1R GAS1 PTP4A3 RAD52 SESN3 MYB YPEL3 CDH5 DMTF1 EN2 ZBTB16 THRAP3 CTR9 EMP2 HBP1 PASK PDCD11 PSMD10 SRPX MAFA HOXD9 WNK4 RRAGC CCN6 INPP4B EYA4 SOD2 FRK FCRL4 RNF180 ITGA5 GRK3 MZB1 NRK NEFH EPOR NFE2L2 FLYWCH1 HSPG2 MLLT3 SP140 ITGB1 AR NIN ACTN4 ARHGAP35 SHQ1 SAA1 UBE3C MAP4K1 LDB1 POLD1 MAPK1 ING4 DDHD2 TANK CYSLTR2 WAPL CSRNP1 FOXO1 ARHGEF10L SPARC PRKAA1 ADPRH SOX1 BMI1 IRF4 ETV3 PTK6 LATS1 BRD4 TTF1 UBE2A CHD5 DOK3 DUSP4 GATA3 CMTM3 PHLDA2 ARNT MLF1 WNT11 KIF1B TAP2 STK10 TUSC2 ELOA CBX7 GNA11 SOX10 WNT7A PFN1 PTGDR NCSTN PPP3CC UBE2D2 COP1 PINX1 CARS1 EPS15 H3-5 DIABLO ELOC FAT1 NFKBIA GNA13 CDK1 DNAJC11 RB1CC1 ALOX15B YAP1 FANCL FGFR1 MBD6 RECK ARB2A PRCC PPP3CA MTSS1 NUTM1 UNC5C GPAT4 ZBTB20 TP63 RAP1GDS1 CDK5R2 ESRRA ACVR1C H2BC8 NCKIPSD MT1G ATP6AP1 IGF2R CTNNBIP1 PLK2 SLC45A3 TPR MAF SLIT2 FAF1 EBF1 SRSF3 CD24 BIK MYO1A NRSN2 CREBBP ATXN7 MKNK1 ZNF268 STAG2 MPEG1 PTPRO GKN2 STAT6 ESR2 WNT3 SMO RET PBX1 CLTCL1 MSH6 DCC PPP1R14A RPS6KA2 EHD3 TBC1D7 CDK6 LIN9 PLXNB1 UNC5B EGLN1 CXCL10 IGFBP5 TCF12 DGCR8 MAGED1 SERTAD1 UNC5D ARID1A DAB2 SSX2 PIN1 CSF2 EWSR1 ARL11 TNFAIP3 XCL1 PLAAT2 SOX2 SEMA3B GPM6A ABI1 ALDH1A2 H3C14 LAMTOR5 MEIS1 BCL2A1 ESPL1 TGFBI RBMX ACVR1 NACA SCRIB BEX2 H3C7 EPCAM ATG5 SOCS2 CTNNA3 RPL10 TET3 EXTL1 GPX3 ZBTB48 NOD1 AGAP2 PCDH17 SELENBP1 BLNK ERRFI1 MEF2D ST13 RBBP7 RARB TYRP1 CTDSPL MNAT1 TFPT KEAP1 UFL1 PNN SMURF1 SHPRH RHO SH3GLB1 ANAPC1 DKK3 AMER1 ERCC5 CUL1 GREM1 KLF2 ELK1 POU2AF1 ATF3 ZC3H10 FEZF1 MCL1 EIF5A2 DND1 IL2 BMP10 CDKN1B ETV4 TP53BP1 PALB2 SAFB PC CHST11 KLF4 VIM NFKB2 TRA PIK3R2 NANOGP8 RHOBTB2 MARK2 DCSTAMP RICTOR NFKBIE FGF23 NDST4 NUMB KNL1 SART3 RBM6 BAALC IGFBPL1 RAC1 TGM3 RGL4 AQP1 KRAS USP44 FGFR3 SAMHD1 KBTBD4 RHOB RAP1A SIRT2 RBFOX1 IRAG2 INHBA RBFOX2 TMEM140 CDKN1A ZEB1 FYN ZNF208 KMT5A TCL1A PTPN6 TCEA1 FOXO3 DDX5 AKAP9 KDM4C KSR2 PPP2R1A MERTK IDH2 DUSP22 SEA FUBP1 ZHX2 RPRM SS18 VAV2 VHL WNT5A IFI16 KLF3 SOX11 RSPH10B2 VDR ASXL2 SH2B3 FXN PER1 CYP24A1 P2RY8 AIMP2 IGFALS ALB SPI1 HSP90B1 SIRT4 ASMTL BASP1 PRR5 PTPN14 CBFB HTATIP2 H3C3 NR2C2 JAK1 HHEX AZGP1 RAD21 IKZF2 ELF3 CDKN3 CRNKL1 PRRX1 KLK2 HSPA5 HTRA2 HLA-A ABCB1 PRDM13 ERCC3 ETNK1 FLT4 MIA2 EIF4E PLD1 PLAG1 MT1F RBM4 CARD11 ABL2 ARHGAP5 TKTL1 BARD1 DIRAS3 GAB2 SMAD3 DLEC1 CLP1 TNS4 UHRF2 EZR TCF4 PRICKLE1 KANK1 CSDE1 CCR4 NUTM2D COPS5 MLANA BHLHE41 TNFRSF11A MLLT11 NME1 BMP2 HNF4A RABEP1 STMN1 FGF6 SUSD2 PPP6C SCG5 CEP89 LCK HSP90AA1 KIF5B CHIC1 RANBP9 SREBF1 GFI1B IGH TOP1 MTCP1 PTPN23 KRIT1 ZBTB4 H1-2 ENTREP3 ACKR3 CTLA4 GLI2 GLO1 IL6ST ANGPTL4 BCL3 CEBPD HSP90AB1 CD82 SYNM ALDH1A1 NUF2 LEFTY1 FES RAB22A TMEM127 RUNX1T1 AGTR1 PARK7 JAZF1 PRSS8 ZMYM2 TNFSF9 TRIM62 ASPSCR1 ARHGEF2 ZNF384 CHEK2 EMP1 TES PTK7 MDC1 PLK5 DACH1 MDM2 APC CNBD1 WHR1 AKAP13 PRKCI NEGR1 SYNPO2 TRIP13 H2AC17 TRIM15 RUNX2 SATB1 PRAME ERVW-1 EPAS1 PIR PDCD5 ROR2 NT5C3A CD58 IGF2BP2 MTOR MAX PLCB3 MSI1 RELN TFAP4 BCL2L2 TIMP3 PIWIL2 BAIAP2L1 INTS1 RB1 HSD3B1 POLG AMH LGALS7 EFTUD2 GSTP1 RHEB PLAC8 FAM174B TXN SEPTIN6 SPRED1 PANX2 SMAD4 GLI3 SMARCA2 DACT1 KDM6A PRDM5 CASP2 RHOA BACH2 RAC2 SETD1B TBX3 TNK1 ZNF93 DNMT3B PCBP1 CNTNAP2 IGK E2F2 BCR BCKDHB SETBP1 WAS PPP1CB NRP1 LCP1 BMP5 MCTS1 SMC3 CASP9 PPP1R1B CT45A1 INTS4 CBLL1 KDM2A BLID DPPA4 LETMD1 HLF MTDH NIT2 ZYX CIC NUTM2B USP6 RNF213 EIF3F ACVR1B BRF1 HMGA2 ERCC4 NR1I2 LHFPL6 DAPK2 SIX2 PRKCB TNFRSF14 IRF2 SLFN11 XPA HIF1A PBX2 TNFRSF17 MNX1 RNH1 MAP2K1 GNB1 FANCG CNOT9 RBM10 NPEPPS KEL EPHA5 EVI5 GATA1 FGF5 STUB1 AHCYL1 NT5C2 GSN VPS53 PTTG1IP CD22 TLE3 CD209 CAV1 RAB11A ERBB2 PAG1 HTRA1 PAX3 ITGA7 BMAL1 ZNF382 UHRF1 NCOA4 GALR2 SMAD2 UGT2B17 LYN HOXA13 CHCHD7 MB21D2 KIF14 SACK1D PRDM8 GKN1 CLU STK11 SFRP5 CCNB1 ADARB1 TCP1 LZTS1 SPRY2 SMCHD1 RSPO2 FBLN2 BRAF TET1 MITF SERPINB4 CYP19A1 HOXC11 HOXD11 EEF1E1 BCL6 SNCG MNT CXXC4 DLC1 KAT6A JARID2 KLF10 IRF3 USP33 PIAS1 TOPORS CRKL HOPX RASSF8 URI1 ANKRD11 RASSF3 GPM6B FHIT RBL1 CDK12 TNFRSF10A MCF2L RASSF1 EPHB2 ZNF626 ESRP1 INTS3 BRD3 PITX2 NRG1 CD276 LRRK2 PIGU PRF1 ROBO2 RBMS3 JUP PRDM11 ATIC LHX6 SCUBE2 ARHGAP26 CCND2 A1CF CUX1 MUC1 H2AC11 CMTM5 RAP1GAP DKK4 PTPN11 E2F5 HDGFL2 ETAA1 PPARG NEDD4 HAS1 FOXA1 RAB7A SLC12A5 TRIM13 SOHLH2 BMF ARMC10 RNASET2 BMPR1A CBLB PBRM1 NADK H1-3 FEV MIDEAS HACE1 HDAC7 HIVEP1 RAB35 KLK10 ZBTB7B PCMTD1 TNC MAP3K1 H2BC4 GBP1 CHUK PLCG2 PPP2R2C BRINP1 RRAS2 NGFR CD28 PRDM10 LIN28A BCL2L1 CNTRL BIRC5 DEK PPT2 GPC5 RPTOR ARID4A ETS2 SMR3B GATA5 RPL5 PGRMC2 STAT5B FLT3 HOXC13 BCLAF1 DDR1 ID3 CHFR PTPRS COL3A1 H3C11 EPB41 CPS1 RASSF4 CSF3 CCNDBP1 ARL6IP5 SMC1A RBM39 BRF2 KISS1 ZNF366 NOTCH3 ITGAV EGR1 TNFRSF12A FBXW7 EBF3 MAP3K14 YES1 CXXC5 PMS1 EI24 CNR2 TYRO3 TWIST1 DENND2B GPR132 SRGAP3 IGFBP4 IFNAR1 ACTG1 RAB23 STYK1 GNAS MUC4 ZNF521 SDHB ZBTB18 RTN4 BOC CDC73 LMNA GRM1 EPHA1 ADGRA2 PLAAT4 RBL2 EGFL7 XBP1 BCL9 AGRN AKR1B1 TGFB1 MLH3 CCN4 FBLN1 DOK2 CENPA NEDD9 CASP3 YEATS4 VWA5A ACVR2A MUS81 RHOH LRIG3 FNBP1 GJB2 CXCL12 VEZT NBN SMARCE1 ARID5B TRRAP GGNBP2
Column: 41598_2021_4208_MOESM2_ESM.xlsx-Supplementary_Table_S5-Unnamed_1
Caption: into three Alu categories: AluY (young), AluS (intermediate), and Alu (old) (see Supplementary Table **S1**)  Supplementary Tables

Genes (45): ESYT2 CCDC171 RHOA KAZN MGAM TXNRD2 C13orf46 FGF14 ANK3 CDH13 TBL1XR1 BTNL8 FRAS1 TMEM117 THSD7B CSMD1 AUTS2 GPR158 KIAA1217 IP6K2 MTARC2 APOLD1 HIRA HLA-DRB5 TSPAN11 PRRX1 GXYLT1 PLPP1 TGFBRAP1 MAPK14 FHIT SGCD P2RX1 FARS2 OCA2 ZNF385D SORD KLHL3 ANKRD36 ZNF14 OPA1 DOCK10 EXOC6B IL1RAPL1 TNRC6C
Column: 41598_2021_4208_MOESM2_ESM.xlsx-Supplementary_Table_S7-Supplementary_Table_S7_The_recurrently_affected_genes_by_germline_TE_insertions
Caption: into three Alu categories: AluY (young), AluS (intermediate), and Alu (old) (see Supplementary Table **S1**)  Supplementary Tables

Paper: PMC8748539
